Gene lists read by software from the paper's tables and supplementary files (Rummagene). Names were converted to human gene symbols, whatever the organism studied; row order is not kept.

Genes (39): ADORA1, ADORA2A, ATF4, BHLHE40, BHLHE41, BTBD9, CDK1, CIPC, CPT1A, CUL1, FBXL12, FBXL17, FBXW11, GSK3B, HDAC3, HNRNPD, HNRNPL, HSPA8, HUWE1, KLF15, KLF9, MAGED1, MTOR, NCOA2, NR1D1, PIWIL2, PPP2CB, PRKAA2, PSMA4, PSPC1, RBM4, RPE65, RPS27A, SPSB4, SUMO1, TAB2, TNFRSF11A, USP2, USP9X
Column: sj-pdf-1-cns-10.1177_11795735261494737.pdf-1-FBXW7

Genes (41): ATF2, ATR, AVP, CARM1, CIART, CRTC1, DBP, EP300, ETV6, FBXL3, GSTP1, HELZ2, HIF1A, HMOX1, LDHA, LDHB, MAGEL2, MED1, MEF2C, MEF2D, NAMPT, NOCT, NONO, NR3C1, NRIP1, PASD1, PPARA, PPP1CA, PPP1CB, PPP1CC, PURA, RAI1, RXRA, SERPINE1, SIK1, SMARCD3, TBL1X, TBL1XR1, TGS1, TUBB3, WDR5
Column: sj-pdf-1-cns-10.1177_11795735261494737.pdf-2-NR1D2

Genes (43): ADCY1, ASS1, AZIN1, BTG1, CBX3, CLDN5, CRTC2, CRTC3, DAZAP2, DNAJA1, DRD2, EGR1, EIF4G2, ERC2, G0S2, HCRTR2, HDAC1, HERPUD1, ID2, IDI1, IMPDH2, LDHC, LDHD, MYF6, NCKAP1, NCOA4, NDUFA9, NGFR, PIGF, PPP1R3C, RBPMS, SF3A3, SIRT6, SKP1, STBD1, SUMO3, TOB1, TP53, UBA52, UBC, UCP3, UGP2, VAPA
Column: sj-pdf-1-cns-10.1177_11795735261494737.pdf-3-UBB

Genes (43): ADRB1, AHR, CHRNB2, DDC, DYRK1A, EZH2, GHRL, GNA11, HDAC2, HNF4A, ID3, ID4, KAT5, KCNA2, KDM2A, KLF10, LGR4, MAPK10, MAPK8, MAPK9, MTA1, NKX2-1, NOS2, NR0B2, NR1H3, NTRK1, NTRK2, PARP1, PPARG, PRKCG, PRKDC, PROX1, SCN9A, SFPQ, SLC6A4, SUV39H2, TH, THRAP3, TNF, TOP2A, TPH2, UBE3A, USP7
Column: sj-pdf-1-cns-10.1177_11795735261494737.pdf-4-DRD3

Genes (43): AANAT, ADIPOQ, AGRP, ATG7, CARTPT, CLDN4, EGR3, FXR1, GFPT1, GHRH, GHRHR, HNF1B, HNRNPU, HOMER1, ID1, JUND, KCNH7, KDM5A, KDM8, METTL3, MTNR1A, MTTP, MYBBP1A, NLGN1, NR2F6, NUDT12, OGT, OPN3, OPN4, PAX4, PRKAA1, PRMT5, PROK2, PROKR2, PTGDS, RELB, ROCK2, RORB, SCN11A, SIAH2, SIN3A, SRD5A1, TPH1
Column: sj-pdf-1-cns-10.1177_11795735261494737.pdf-5-PDE6B

Genes (43): APOA1, APOB, ATOH7, BACH1, CAVIN3, CCAR2, CHEK1, CLEC1B, CRH, CSF2, DNM1L, DRD4, F7, FBXL22, FBXL6, FBXL8, GFRA1, GPR176, GSTM3, H2BC15, HBB, HEBP1, HLA-DMA, HTR7, LEP, LOC102724428, MAFK, MTNR1B, NFE2L2, OPN5, PROKR1, QKI, RACK1, RORC, SIRT1, SLC46A1, SRRD, SUV39H1, TLR4, TPTEP2-CSNK1E, U2AF1L4, XPO1, ZPBP2
Column: sj-pdf-1-cns-10.1177_11795735261494737.pdf-6-ATF5

Genes (7): C3orf70, HBA1, HBA2, LY96, NFILZ, NPS, SOX14
Column: sj-pdf-1-cns-10.1177_11795735261494737.pdf-7-MC3R

Genes (12): ADORA1, AHR, ATF4, BHLHE40, BHLHE41, BMAL1, BTRC, CHD9, CLOCK, CNMD, CP, CPT1A
Column: sj-pdf-2-cns-10.1177_11795735261494737.pdf-0-Abbreviation_Symbol

Genes (10): CNMD, HELZ2, HMGN5, HNRNPU, ID4, KLF15, LRP1, MEF2C, MT2A, SETD2
Column: sj-pdf-2-cns-10.1177_11795735261494737.pdf-2-GWAS

Genes (13): NCKAP1, NCOA2, NDUFA9, NGF, NGFR, NKX2-1, NR1H3, OPA1, PER1, PER2, PHLPP1, PPP1CC, SERPINE1
Column: sj-pdf-2-cns-10.1177_11795735261494737.pdf-3-NCOA1

Genes (11): KITLG, ROCK2, RORB, ROS1, S100A8, SCG2, SERPINE1, SF3A3, SIAH2, SIN3A, SRI
Column: sj-pdf-2-cns-10.1177_11795735261494737.pdf-4-PRKAA1_AMPKα1

Genes (10): TGS1, THRAP3, TLR4, TNFRSF11A, TYMS, UBA52, VAPA, WDR5, ZBTB16, ZFHX3
Column: sj-pdf-2-cns-10.1177_11795735261494737.pdf-5-SLC7A11

Paper: PMC13775415
